Paper: PMC4744040
Source: Rummagene, which extracts columns of genes from supplementary tables. Genes are given as human symbols even where the study used another organism, and not in the table's order.

Column: pone.0148765.s001.docx-0-Genes
Caption: European ancestry populations, identified 18 single nucleotide polymorphisms (SNPs) in ADH and ALDH genes (**S1 Table**)  Genetic instrument selection(DOCX)  Click here for additional data file
Genes (6): ADH1A, ADH4, ADH1C, ALDH2, ADH1B, ADH5
